Source: Rummagene, which extracts columns of genes from supplementary tables. Genes are given as human symbols even where the study used another organism, and not in the table's order.

Genes (9): CDC6, CYP24A1, FBP1, GAST, HRNR, IL1B, MYC, TNFRSF10C, TP63
Column: 41419_2024_6706_MOESM1_ESM.pdf-0-Gene

Paper: PMC11150480
